Gene lists read by software from the paper's tables and supplementary files (Rummagene). Names were converted to human gene symbols, whatever the organism studied; row order is not kept.

Genes (6): IL13, IL33, PYHIN1, RORA, SMAD3, TSLP
Column: v1.xml-Table_1-Gene_s

Paper: PMC3431509
